Source: Rummagene, which extracts columns of genes from supplementary tables. Genes are given as human symbols even where the study used another organism, and not in the table's order.

Genes (867): DYNC2H1, AMACR, SLC4A2, SLC38A12, MDH1B, SLC36A2, TRDN, KCNJ15, SARS2, ITGB6, GGA3, OGDH, PRDM4, VPS37C, PPT1, TMEM196, PSMD2, SLC12A3, SCCPDH, ZSCAN2, ITGB1, SLC67A2, KLF10, H3-3B, COG4, TFB1M, SEMA3C, GABRG2, EIF1AX, CLCN6, ZNF133, CTTNBP2NL, SPG21, RNASEL, RNF40, ATP1A2, GRN, CDS1, OSBP2, NDRG3, ETS2, SLC35B3, NGEF, PLS1, GSTM5, DDX56, NQO1, RBM48, PNPLA6, KIF3C, CES3, ZNF615, CNTN2, WDR6, RPA1, GAD1, GBP1, RPL7L1, PTPN3, ARHGAP45, R3HDM2, TSR1, DNAJC10, PHB2, DNAJC15, SH3RF1, XYLB, CHURC1, PGM2, ACBD4, PSME3, SLC22A2, GRB2, DIS3L, GNG12, GSTM2, FGB, EHHADH, NUP88, CCDC125, OPALIN, ALDH1B1, SYT4, WDR89, ARL6IP1, OTOGL, SFXN3, HPN, TATDN2, TGOLN2, ST6GAL1, KLHDC4, CSE1L, TOM1, PWP2, R3HCC1L, MAPRE1, MINDY1, ZNF439, EPS8L2, ROBO3, EPB41L1, SLC27A4, NDUFA10, ZNF717, RFX2, LYPLAL1, KLKB1, FAM151A, CCNDBP1, GSTM4, SLC16A9, CLIP3, IDH1, ABAT, ATP6V0D1, MISP, VCAM1, RNF26, MX1, DNAI7, PAQR5, RNF6, PCK1, HERPUD1, GTPBP1, SMTN, DGCR2, GALNT14, BMERB1, SLC25A12, ARPP21, ZER1, SLC5A2, NUCLEOLIN, ATP6V1H, IFI16, RXFP1, POFUT1, JMJD7, CNP, STOX2, YTHDC1, MRPS10, FCHSD1, TM9SF1, LAMP5, L3HYPDH, PNLDC1, THNSL1, A1CF, EXOC7, SLC29A1, OPA1, APPBP2, MET, URGCP, CDH1, CCDC9B, PLAT, SOD2, COPS8, SLC41A1, VWF, ERAP1, BCCIP, SGSM2, NFE2L1, MATN4, NCF2, PTGES3, BTBD10, ENO2, TPGS2, DHX8, NUDT21, RAB10, FAABTP, SYPL1, CPPED1, MTFR1, GFRA2, DDX24, RAPGEFL1, CASP10, TRIM35, NEK4, FRG1, LBR, ACSL3, ACOT11, ZMYM6, MTUS1, ZNF585B, HSPA9, STON1, STMN3, TMPRSS3, EAF1, TRIB2, AGK, INPP5K, GNB1, TXNDC17, SEPSECS, HPX, WDR72, MTG2, NTN4, PCSK1, ELP1, FBXO3, NDUFAF4, CAMK2A, ALKBH3, ARL2BP, NUAK2, NOL12, SPHK2, LLGL2, GTF3C1, CORO1B, MRPL38, TMEM50B, SELENOT, TMEM185B, SERPINA10, MTCH2, PIGP, DAO, STXBP1, TERF1, SHTN1, ITM2C, POC1B, CUX1, APOL4, ZNF181, ZNF239, ESYT3, STRA6, GPR155, ZNF23, ALDH1A2, TRIM37, EPB41L3, RPF1, TARDBP, SH3BGRL3, UBL4A, SERPINA3, MFSD11, F3, HSPA13, MLH3, PYGB, KCNE1, TGFA, CEP68, NFAT5, PPAN, SMG6, THNSL2, ITPRID2, HECW1, GPAT4, DCUN1D5, PDP1, TRUB1, TTC8, PRLR, CSNK1D, ADGRE3, CDK5RAP3, SESN2, SLC40A1, ISCA2, TMEM43, CPN2, CNEP1R1, SELENOH, HSPA5, AGR2, RNF128, RSAD2, DMTN, SCFD2, DCAF6, CORO7, NALF1, BTBD3, TOP3A, SIK2, CHMP1A, DHODH, YPEL5, KPNA2, CWF19L1, RCBTB2, GFPT2, ZNF384, ATIC, PPP4R2, KRT19, RHBDD1, RPP14, PSAPL1, UBE3A, SECISBP2, TKT, BCHE, KLHL3, DPYD, CXCL12, MTHFSD, PACSIN2, R3HDM1, CLVS1, TDRD7, PSEN1, NOP56, RGS4, SESN1, NDUFB8, XPNPEP1, IST1, PEAK1, PTPRR, MIEF2, ABCF3, TMEM38B, CHD2, SUOX, AAR2, PDIA2, TINAG, GABARAPL1, CTNND1, PDZD7, CNDP2, ZC2HC1A, NUP93, ZNF333, TBXAS1, SHC1, ITFG2, PPFIA2, AARS1, LZTFL1, CEP70, CCHCR1, SDE2, ADD3, PYCR1, CD46, PKM, AOX1, PTCD2, GCDH, TRIM16, ZNF14, GPX2, WDR1, TRAM1, ZNF226, ADD1, LUC7L3, HPR, NOLC1, WFS1, SLC44A4, UNC13B, TMEM63A, MSH3, CKMT2, ABITRAM, NBR1, PRKCI, MARCHF7, ARMC6, COX18, VGLL4, TMED1, MTO1, SH3YL1, ENG, SERPINA1, PCNX4, ZNF230, PCMTD1, RRN3, PLA2G4B, ZEB1, ASTE1, ACSL1, RMND1, PRKAG2, MCM3, GALK2, CHST10, TYRO3, MPPE1, GNPAT, IP6K3, ACOT7, TMX3, ABHD10, IPO4, ARNT, DIAPH3, UMPS, RECQL5, SLC4A1, GTF3C2, TRMT2B, CPNE6, RPL13A, TTR, MBD4, DHCR7, LPIN3, TARS1, ATP5F1A, HPS1, SERPINA4, ITFG1, MLF1, NCOA5, NOL8, TMEM168, N4BP2L2, LRP12, CRLF3, MGAT1, NIPA2, SLC46A3, CTSA, PGBD1, SYT1, CNDP1, PALM2AKAP2, ZNF302, HLF, GORASP2, PISD, INPP4B, RAE1, FKBP15, ASPH, CDH2, COG7, PPP2R1A, UGT1A3, NOB1, PRCP, NRSN1, FLOT1, SH3TC1, CFTR, CRYL1, GAK, IFIT2, DRC8, MFF, DYSF, SUV39H1, ITIH5, CALD1, TRIM54, ARHGAP25, MRPL44, HPS4, GPI, SYT17, B3GLCT, FARSA, SEMG2, TCN2, KCNJ6, WWOX, EPB41L2, PSTPIP2, SMYD4, C1R, NSG1, SUSD4, ABCB8, AMBP, ULK4, HK1, ITGA2, MRPL22, CARMIL1, IMPA1, MTRR, CDH13, CNTNAP2, FGD3, OPTN, TCEAL4, YPEL2, GNE, PPARG, TAPBPL, CPM, ZNF346, PTEN, L2HGDH, MBTPS1, CUL7, GPBP1L1, CTSB, SLC43A2, ABHD18, SLC38A10, KLK7, NECAP1, MTR, PAK5, RNF141, MORF4L1, CPT1C, ACSM3, MTMR3, PANK1, PDCL3, PLOD3, SLC16A1, FARP1, PCDHA5, PIK3R1, FCAMR, RAD17, HADHA, HNF1B, ITIH4, SLC7A11, ALDOB, TTI1, CARD14, PEG10, RECQL, CCNF, GCC1, ORMDL3, ZW10, CEP63, NPNT, RNFT2, PLPBP, MAP7, ANXA2, DDX42, KCNJ16, JAK2, CPNE3, POLK, ICA1, WWP2, ACSF2, NIPAL1, MRPL16, SRPK1, MTFR1L, FRZB, GPM6B, KRT71, DNAJC27, RSL1D1, SLCO2B1, APLF, RUSC2, LAPTM4A, CYLD, DEPP1, SGCB, ALDH9A1, STAMBPL1, NMT1, DPY19L4, NOC3L, SEPTIN4, SAA2, EYS, PPIA, ILDR1, BPIFB2, SLC47A2, PMS1, KLHDC7A, TTC27, RNPS1, PARP4, FHOD3, ART3, FMO3, SMPD4, FTSJ3, MSTO1, A2M, CTTNBP2, TMSB4X, CAST, CAPN1, MSRB1, PFKFB2, PLSCR4, ACAD11, ZNF25, HEATR6, CAPZA1, ASGR1, PPFIBP2, GLB1, STK32B, MAPK10, TSC22D1, SLC8A1, RAB11FIP5, PECR, NRP1, RNF34, ADGRG1, TPMT, KMO, IL11RA, DHX38, MOCS1, SQSTM1, GAA, HSDL1, TNPO1, VOPP1, KLHL23, UFSP2, SMARCE1, SARAF, TXNRD2, DRG2, OXR1, NUP160, RNF13, VEZT, HTR2A, STX7, SPAG6, ANKEF1, ENPP6, ZNF136, RXRA, NAP1L3, RLF, C2CD5, OCLN, PPM1B, GRAMD1C, FBXO7, PUS7, ACOX3, EIF1AD, HGD, PIGT, ZNF585A, TAGLN3, CEP41, PITRM1, SEPTIN10, CHRM3, PHKB, RFTN2, SMARCAD1, SLC34A2, ZNF451, TF, ZNF317, ARHGEF28, AGPAT3, RBBP8, SLC47A1, DPH3, CADM1, OSTN, RAD51D, ZNF665, NET1, FABP1, LRP10, RPN2, AVPI1, EEF2, SRSF1, LZTR1, PRMT2, WFDC5, SERPINA6, DHX40, ERVH48-1, RASGEF1B, TWF1, TPX2, PHACTR3, CAPZA2, RPAP1, PMPCB, FLII, FTO, PTPRM, HMOX1, SAFB, DYNC1I2, FUT1, SELENOO, ZNF791, SLC22A11, MACF1, ALOX15, RRP1, UNC45A, CDH12, HS1BP3, RPAP2, DECR2, MTHFD1, GOLM2, SLC22A24, SMC3, MDH2, CASQ2, RPS6KL1, CNNM4, TMX1, MAN2B1, PARN, SMPD1, ARID5B, PTTG1IP, NUB1, SOD1, CWC27, CALCOCO2, ACTR2, C7, GPD1, FAM110B, SDHA, ALG11, TECPR1, ARCN1, LUZP2, BBS2, STK40, FNIP1, IRF8, ACVRL1, CTSD, TEK, PFKP, KLC3, PLG, GARS1, SUPV3L1, PANK4, ASPA, SCG2, OSBPL9, CCDC66, ASS1, CTNNAL1, LNPK, VPS53, ZHX2, ALDH1L1, APLNR, COPE, FDFT1, MTUS2, ZNF331, PDCD5, CDC37L1, GLYAT, DCUN1D3, STOML1, UCHL5, CYP1A2, TRAP1, CDH16, ERAP2, ISLR, LARS2, ZNF664, SLC6A19, PHACTR2, YWHAB, HDAC1, GPD1L, RSPRY1, KANK1, TBC1D30, ADORA1, PLA2R1, ZNF8, TGM4, RBM26, RHOT2, EXTL1, XPOT, SLC16A4, HDLBP, FAM171A1, PARM1, WRN, KCNJ1, B4GAT1, CBR1, NUDT13, LRRC27, QTMAN, KIAA1328, MKX, SDCBP, ORMDL1, PEX19, MTSS1, VTA1, ETV1, SLC7A7, CRYZ, DIDO1, CHFR, ZNG1A, ELMOD3, YWHAZ, CHORDC1, CNIH4, USP20, PLXNB2, NEU1, KDM5C, SEC23A, PFAS, AK3, MANSC1, FAM124A, POLR1B, GRAMD2B, PLTP, MINPP1, TMEM126A, CAT, SUPT4H1, ALDH4A1, CTC1, PNMA8A, PDE4DIP, IGF2BP2, IFT81, RPL7, MAN2B2, PRRT2, UGT3A1, SSR1, APBA2, ARHGEF10L, PTPRN, NCOA4, PTCD1, STXBP4
Column: 12864_2020_7278_MOESM1_ESM.txt--transcript_id; 12864_2020_7278_MOESM1_ESM.txt--Unnamed_8
Caption: exon number and ID, gene name; where applicable are reported in the supporting document (**SNP_Targets_ponAbe3_bed_file.txt**)  Additional file 1. SNP_Targets_ponAbe3_bed_file. Bed file for SNP targets, sources and locations

Genes (133): DNAAF2, TNNT2, TXNRD2, SERPINA1, COL5A1, MYH11, VHL, RANGRF, DSE, PLN, CTNNA3, STK11, BAG3, TGFBR1, MYOT, COL1A2, MYH7, PCSK9, PNPT1, KRIT1, RSPH9, HHIP, MSH2, DNAH1, SDHAF2, SDHC, ATP7B, BMPR1A, RB1, DSP, CSRP3, FLNC, RSPH3, MYBPC3, ACTA2, EYA4, LAMA4, DRC1, LMNA, MYH6, DNAAF1, PTEN, SERPINA3, ABCC9, CCDC39, DRC4, SLC8A1, B4GALT7, MUTYH, TTC14, ALPK3, BRCA2, MYL3, TMEM43, CCNO, RSPH4A, HTRA1, TCAP, KCNA5, MYOZ1, TRIM63, MYOZ2, NEBL, TTN, OTC, TP53, FAM13A, HYDIN, ACTN2, DRC2, KCNQ1, LDB3, PKP2, MLH1, TSC1, TMPO, TSC2, ANKRD1, LAMP2, RYR2, TGFBR2, MEN1, IREB2, ILK, SMAD3, NEXN, MYLK, ANO5, SGCD, JUP, SDHB, MYL2, TPM1, DMD, DNAI1, APOB, MSH6, PMS2, MYPN, ODAD4, ZMYND10, TGFB3, TGFB2, DNAH11, ARL2BP, FBN2, RBM20, CACNA1S, COL3A1, WT1, CFTR, VCL, DNAAF5, HCN4, CAV3, NOTCH1, COL5A2, BRCA1, ADAMTS2, RET, APC, DNAJB13, SCN5A, ODAD2, GATAD1, FKTN, TNNC1, PRKG1, TNXB, DNAL1, FBN1, DES, FHL1
Column: 12864_2020_7278_MOESM4_ESM.txt--Gene
Caption: per gene (MedRel_Targets_ponAbe3.txt); in addition to the REF/ALT and MAF for each identified SNP (**MedRel_Targets_REF_ALT_and_MAF_ponAbe3.txt**)  Additional file 4 MedRel_Targets_REF_ALT_and_MAF_ponAbe3. Statistics for SNP loci called in-silico in medically relevant genes

Genes (184): DNAL1, FKTN, SGCD, MYLK2, ATP7B, WT1, TRIM63, TCAP, SDHD, KCNE5, NEXN, DNAAF11, CFTR, ZMYND10, SLC8A1, LDLR, COL5A1, MYBPC3, SMAD3, APOB, LAMP2, HHIP, CCDC39, PRKAG2, CCNO, MYH6, DRC2, KCNH2, DNAJB13, ANKRD1, MYPN, RYR1, MYLK, TPM1, DSE, DNAH11, RB1, DNAI1, DSG2, RBM20, CTNNA3, MYL2, CCM2, ADAMTS2, PMS2, SERPINA3, FKBP14, PKP2, RSPH3, GATA4, MSH6, TGFB3, RSPH1, NF2, SDHB, COL5A2, VCL, SERPINA1, BGN, CFAP298, TXNRD2, KCNA5, MUTYH, OTC, DSP, PLN, ALPK3, EYA4, FBN2, DNAI2, MEN1, ELN, BRCA2, DNAAF6, TGFBR1, HMOX1, CCDC40, ILK, ACTN2, DNAAF3, COL3A1, DNAAF19, MYL3, NOTCH1, DES, RSPH4A, CACNA1S, SCN5A, TMEM43, JUP, TNXB, MYOT, ODAD1, PDLIM3, LDB3, MIB1, DNAAF1, SPAG1, MYOZ1, DNAH1, MYH11, ACTA2, KCNQ1, SMAD4, FLNC, NEBL, ODAD3, GLA, MLH1, CAV3, LAMA4, DNAAF2, PRKG1, DNAAF5, BAG3, ABCC9, ANO5, RSPH9, CHST14, ARL2BP, DTNA, TTR, PLOD1, TNNT2, TGFBR2, PTEN, TP53, BMPR1A, KRIT1, DMD, TMPO, TSC1, DRC4, CALR3, CSRP3, DRC1, CRYAB, PCSK9, MYH7, SDHC, SLC2A10, KCND3, SDHAF2, TERT, TBX20, MSH2, ODAD2, EMD, MYOZ2, FHL2, VHL, HYDIN, PRDM16, TNNC1, ACTC1, IREB2, HCN4, BRCA1, FBN1, ODAD4, RANGRF, CBS, FAM13A, HTRA1, TTN, STK11, DNAH5, PNPT1, CTF1, B4GALT7, TSC2, LMNA, DSC2, FHL1, COL1A2, RYR2, TTC14, RET, GATAD1, APC, TNNI3, JPH2, CASQ2, TGFB2
Column: 12864_2020_7278_MOESM3_ESM.txt--Gene
Caption: all genes, their associated disease and source, and the distribution of SNPs per gene (**MedRel_Targets_ponAbe3.txt**)  Additional file 3. MedRel_Targets_ponAbe3. List of medically relevant genes in the panel

Paper: PMC7720378
